Source: Rummagene, which extracts columns of genes from supplementary tables. Genes are given as human symbols even where the study used another organism, and not in the table's order.

Genes (5): C9, C7, C4A, SUPT20H, C3
Column: e-68-o1316.nxml--DA

Paper: PMC3344457
